Gene lists read by software from the paper's tables and supplementary files (Rummagene). Names were converted to human gene symbols, whatever the organism studied; row order is not kept.

Genes (15): AMY2A, FBP1, FFAR1, GCK, HSD11B1, INSR, MGAM, PDK2, PPARA, PPARD, PPARG, PTPN9, PYGL, RBP4, RXRA
Column: molecules-27-03972.nxml--Mode_of_Action
Caption: and sensitivity, regulation of glucose metabolism, and regulation of lipid metabolism, as summarized in **Table 1**  Summary of inverse virtual screening of Asian propolis compoundsRegulation of insulin secretion and sensitivityFFAR1HSD11B1INSRPTPN9RBP4Regulation of glucose metabolismAMY2AFBP1GCKMGAMPDK2PYGLRegulation of lipid metabolismPPARAPPARDPPARGRXRA

Paper: PMC9268573
